Paper: PMC11866020
Gene lists read by software from the paper's tables and supplementary files (Rummagene). Names were converted to human gene symbols, whatever the organism studied; row order is not kept.

Column: ao4c08802_si_002.xlsx-S1-Unnamed_1
Genes (180): DHODH EPHX2 ST6GAL1 CD38 PLA2G1B ALOX12 PPM1B EP300 MPG TUBB3 NOS2 TNKS2 ACHE TDP1 ABCC1 STS FGF2 AKR1C1 PPP1CC ADORA2A HPSE CA7 MAOA NQO2 ARG1 PTK2 LGALS9 ADORA3 PIK3CG CA1 MMP12 AKR1B1 ALK CYP1B1 LDHB CBR1 STAT3 MMP9 AURKB ESR1 SLC5A1 PLK1 PIK3R1 CA4 CDK1 HSD17B1 AKR1A1 HSP90AA1 CHRNA7 BACE1 SSTR3 NEK6 F10 KDM4E AKR1B10 PTAFR SRD5A1 SLC5A4 XDH SLC28A3 BCL2 PKN1 AKT1 NOX4 PIM1 ATP1A1 F2 NUAK1 TOP2A AXL CA5B CA3 BCHE APEX1 APP PTPN2 VEGFA MET PPP2CA SLC22A12 RORC SSTR1 LGALS3 EIF4A1 PTPRS CXCR1 CSNK2A1 CA2 PTGS1 LDHA MAPT MMP1 ALDH2 TPMT HSD11B1 CYP19A1 MYLK IGF1R COMT PARP1 CAMK2B IL10 SNCA AVPR2 SYK SQLE SERPINE1 SRC MAOB CA12 ABCG2 ESRRA PTGS2 ADORA2B CA6 IL2 CYP1A1 TAS2R31 PPP2R5A TERT EGFR CTSL SHBG MMP3 KDR DAPK1 SSTR2 SELP AMY1A ALOX15 PYGL TUBB1 RELA CDK2 NFE2L2 HMOX1 CA5A GSK3B NEK2 INSR IL6 CA14 GLO1 PTPN1 GPR35 AHR AKR1C3 TLR4 F3 FLT3 PTGES AKR1C4 SLC6A2 SLC5A2 ABCB1 ESR2 SLC16A1 TYR KCNA3 ALOX5 FGF1 CYP1A2 MPO PRKCE DRD4 TTR PDPK1 TLR9 CDK6 HSD17B2 SSTR4 CA9 SSTR5 FUT7 MMP13 CA13 BCL2L1 MMP2 ADORA1 AKR1C2
